Paper: PMC10035521
Source: Rummagene, which extracts columns of genes from supplementary tables. Genes are given as human symbols even where the study used another organism, and not in the table's order.

Column: crc-22-0420-s02.docx-0-Antibody
Caption: chromogens using RUO Discovery Universal (v21.00.0019). Prediluted primary antibodies were obtained from Roche Diagnostics (**Supplementary Table S2**)  Table S2. Key Antibodies Resource  Click here for additional data file
Genes (6): CD163, PECAM1, CD68, CD8A, CD274, PTPRC
